Gene lists read by software from the paper's tables and supplementary files (Rummagene). Names were converted to human gene symbols, whatever the organism studied; row order is not kept.

Genes (20): ASNS, RNF169, BST2, ECHDC2, UBE2L6, GAB1, CDK5R1, ANGPTL4, RSAD2, RXYLT1, ERRFI1, GAREM1, IFI6, NUDT5, IFI27, USHBP1, AKAP12, NOA1, SHROOM2, APLP2
Column: 41388_2021_1763_MOESM12_ESM.docx-0-Gene
Caption: standard 2−ΔΔCt method. All primers were synthesized by SunYa Inc. (Hangzhou, China) (Supplementary Table **1**)  Supplementary table 1

Paper: PMC8084734
